Source: Rummagene, which extracts columns of genes from supplementary tables. Genes are given as human symbols even where the study used another organism, and not in the table's order.

Genes (650): TUFM, DAP3, COA3, SERPINE2, SLC35E1, SOD2, CNIH4, PZP, PRDX4, KPNB1, SOD1, ASAH1, GOT2, GOLGB1, LAMB2, STX12, PRDX2, PDIA6, NCSTN, RACK1, VIM, CNPY2, OAT, POFUT2, RPS8, NDUFS2, GGT5, MBOAT7, CORO1C, TPD52L2, PRSS1, H6PD, MANF, NDUFB11, IGF2BP2, UFL1, ACADM, ALPL, GNA11, DERL1, CAV1, CPSF6, RPL4, PRKCSH, HSPA9, RAB8A, OCIAD2, PDP1, GPNMB, PFKP, SLC35B2, MRPS22, ASPH, HIBCH, NARS1, AHNAK, AP2M1, APOO, ANXA5, ARL8B, LRPPRC, ITGB5, NDUFS1, RPL6, TALDO1, BCAP29, TM9SF2, HMGA1, RPL36, PABPC1, COL3A1, RPL26, EEF1A1, EMC1, CNBP, HNRNPH1, FKBP10, AGPS, EHD2, PDLIM5, P4HB, S100A4, MARCKS, RPS13, SPCS3, ME2, PPIB, KHSRP, SND1, DDB1, NDUFA5, HNRNPA3, NUP210, ACSL3, NPC2, STT3A, FLNC, PPA2, SLC25A4, TM9SF3, TMX4, FAM162A, TOMM5, CHCHD3, SEC23A, SCP2, SSBP1, SPARC, NPR3, TMED7, PFN1, AFG3L2, COXFA4, ALCAM, OSBPL8, COX17, RRAS, SPCS1, ERAP1, MCAM, GRIN2D, TIMM50, COX6C, SNTB1, PTRH2, PSAP, ZYX, CTSC, TMED10, HDLBP, PPIC, GOLT1B, NCLN, FERMT2, ITGB3, COLGALT1, TIMM8A, CD151, TCIRG1, RPL11, EEA1, ECH1, ACSL1, NDUFA8, DLD, HNRNPU, COL1A2, FASTKD4, CTNND1, KRT10, MYL6, FKBP2, TMX3, GAPDH, PCBP1, LRRC59, SLC25A3, SPTAN1, TUBB, TSLIG3A, IQGAP1, COL5A1, HSPA8, PKM, CERS2, GLRX5, PITRM1, ALDH6A1, CAPZA1, LMAN1, CHD4, RAB7A, FAM114A2, ATP6V1A, ATP5F1D, HSP90AB1, GLUD1, FAU, ILF3, ATP5F1B, CS, PSMA1, MRPL4, COPA, IARS2, RPN1, ACO2, SRPRB, EEF1G, VPS35, SSB, NDUFA7, YWHAB, HGS, LDHA, MESD, THBS1, LGALS3, CSRP1, CTSD, CYB5R3, SEC63, PSMB2, ERLIN2, IMMT, SRSF7, PGRMC2, RPL13, PTCD3, GOLIM4, MAP1B, S100A10, ATP5MF, SCAMP3, MT-CO2, ALDH3A2, HSDL2, NUDT21, ATP2B4, ATP5ME, P3H2, HNRNPDL, SMARCA1, IGFBP4, RPL10A, GRN, GNAI1, UBA1, HNRNPK, LEPROT, DDOST, FAP, FUS, MOGS, CDIPT, DHRS7, GANAB, MRPS7, ARCN1, VCP, RAC1, FKBP3, P3H1, DHCR24, SPTLC1, ELAVL1, STOM, JAM3, ANXA6, B2M, RAB11A, DDX1, LRPAP1, XRCC5, RPL18A, TRAP1, MYDGF, LAMC1, DIABLO, ACTC1, RAN, MTDH, RPL32, PDHA1, NIPSNAP1, GNB1, VMP1, NDUFAF4, COL1A1, ALDOA, HNRNPA2B1, SDHA, ENDOD1, NUCB2, HADHB, IDH2, HNRNPUL2, FAM153A, CTSG, NDUFS8, XPO1, OGDH, CCT8, SLC25A13, TAF15, RAB18, PARP1, SF1, SLC2A1, S100A11, PPIF, RCN3, TKT, PSMB3, MYH9, EPB41L3, ACAD9, COL6A2, CYCS, LGALS1, ATP5F1A, ABCB7, LMAN2, AK3, RPL3, CPM, PTPN1, IGFBP7, RDX, RPS20, HNRNPA1, CTSA, TXNDC12, ERP29, ATP6AP1, SEC61A1, TM9SF4, DBN1, SUSD2, NIPSNAP3A, KRT1, RPS24, EIF4A1, FKBP7, RPS25, TPI1, SNRNP70, ALYREF, PGRMC1, ATAD3A, RPS7, TPM4, NDUFS6, RAB10, UQCRC1, TUBB2B, GLG1, PDIA4, SEC61B, COL6A3, PRTN3, RPL27A, IVD, RAB1B, PRDX3, COX6B1, CCT2, OCIAD1, GNAI2, PCYOX1, RPS3, RPS12, ALDH18A1, CAVIN3, ERP44, FUBP1, VAPA, RPL8, GSTP1, MCM4, EMD, PPP1CA, RPS14, UBXN4, SLC25A6, KDELR1, RCN1, TFRC, COX5B, A2M, COX5A, PPT1, RO60, GNA13, POGLUT3, ADAR, CCT3, RPS5, NSF, HNRNPM, CPT1A, MIF, SPTBN1, PDIA3, ATP5PO, GNG12, CTSB, HADH, SLC16A3, ITGB1, ARF4, RPL5, SLIRP, U2AF2, PC, TBL2, SQOR, SNRPF, ATP5PB, CALU, COPB1, ATP5MG, CCT5, HNRNPF, PTGIS, ACTB, CIRBP, RPS6, EPHX1, RAB1A, RHOA, FARP1, RPL30, PSME3, FXR1, ZMPSTE24, RPL18, CAT, AK2, RDH11, MTCH2, ACTN1, RPS4X, MRPL12, COL12A1, CD59, SEC22B, SPCS2, HSP90B1, SRP68, NPM1, ILF2, VKORC1L1, RBMX, COMT, HNRNPC, SLC25A1, VAPB, PCBP2, NSDHL, HSPA5, TMX1, RALB, RPS9, NDUFV3, LSS, CD81, ATP1A1, COL6A1, CALR, GSTK1, RPL31, PROCR, RPL24, TIMM44, IGF2R, THY1, PLIN3, ACAA2, NT5E, CFL1, SYNCRIP, RPS19, RPLP2, G3BP2, YWHAQ, TOMM70, IKBIP, PLOD3, RAP1B, CYP2S1, TMEM33, GJA1, ABCC4, OXA1L, HSD17B4, DDX5, ACTN4, PI4KA, SRC, FDFT1, CRYAB, ATL3, FSTL1, APOOL, LDHB, NONO, SRSF4, RECQL, TMEM43, BCAP31, ACOT13, MLEC, ANPEP, CD99, MCFD2, HEXB, STIM1, TLN1, PLOD1, PMPCA, CD63, PPP1CB, CAPRIN1, SERBP1, TMEM109, SYPL1, IPO5, HACD3, LAP3, UQCRC2, ELMOD2, GNB2, ATP6V1B2, NCEH1, HSPB1, DHX9, EEF2, GRPEL1, VDAC1, UQCRQ, SLC16A1, COL4A1, ERGIC1, PRAF2, PLS3, NDUFS3, PSMD1, ACTG1, RPL37A, ALDH1B1, HADHA, MT-ATP6, CANX, HYOU1, CTNNB1, SRRT, SERPINH1, COL8A1, RPLP0, PSMC2, POLDIP2, MYOF, HMGB1, LBR, ALDH1L2, LIN28A, ALDH7A1, HINT2, FLNB, TMED1, SCARB2, ATP5F1C, NUP155, ENO1, ATP5PD, RPL28, HSD17B10, UGGT1, CLPTM1, CYC1, NACA, ERO1A, SDHB, SSR4, SRPRA, NDUFB10, PHB1, CTNNA1, DNAJC5, TXN, YWHAE, SLC27A4, LRP1, ARL6IP5, RPS15A, REEP5, MTCH1, PICALM, ITGA1, P4HA1, SEC62, IGF2BP1, ANXA2, PODXL, LMNA, EIF4G2, CAVIN1, HACL2, HSPD1, NNT, TAGLN, NPTN, TMTC3, VAT1, CES1, RPL12, PRDX5, AP2S1, FLNA, GADD45GIP1, MRC2, HNRNPA0, FTL, DNAJB11, SLC25A5, AP1M1, ECHS1, NDUFAB1, DECR1, EPB41L2, ETFA, CCT4, KRT2, PHB2, PI4K2A, PSMD6, PLOD2, STT3B, DHCR7, MME, MRPS6, GALNT2, SLC1A5, PTBP1, AP2A1, TOMM40, KTN1, HSPE1, PGK1, TRA2B, PTX3, ITGA5, CYB5A, SLC5A4, UQCRB, MGST1, RPN2, MSN, TOR1AIP2, RTN4, MDH2, SACM1L, TMCO1, SNRPD2, TMED9, MAOA, CKAP4, CDC42, BASP1
Column: 1559-0275-8-10-S1.XLS-Sheet1-Gene_Symbol
Caption: Supplementary data files list the genes encoding proteins identified by both methods (Additional file **1**)  Additional File 1Table S1. Proteins Common to PIEF and OGE. The Supplementary Tables include the MS data and the associated information, such as, Accession Number, Gene Symbol, Gene Description, N (Rank of the specified protein), Unused (ProtScore), Total (ProtScore) and %Cov. The MS data are provided for each method and differentiated for the proteins detected in common and for those detected by one method only. Based on the ProteinPilot software user manual, the data attributes may be defined as follows. N represents the rank of the specified protein in relation to the rest of the proteins in the list of detected proteins. Unused (ProtScore) represents a measure of protein confidence for a detected protein calculated using only peptides from spectra that have not already been used by higher scoring winning proteins. Notably, once a spectrum is used to identify a protein, it cannot be used to identify any other proteins. The Unused ProtScore is thus the key to how the software identifies proteins. A "good" Unused ProtScore corresponds to the set level of confidence. For 95% confidence, the required Unused ProtScore is 1.3 that is a default in a Paragon Method. Only proteins that show >95% confidence are considered in our study. Total (ProtScore) for a particular protein is calculated using all of its peptides and does not necessarily indicate the percent confidence for the identification of a protein. %Cov represents the percentage of the number of amino acids matching to at least one identified peptide divided by the total number of amino acids in the protein sequence  Click here for file

Genes (393): RTCB, SLC17A5, ABCC1, CSNK2A2, TIMM29, U2AF1, CSNK2A1, CERS5, LGMN, GALNT1, MRPL43, C1QTNF1, G6PC3, HNRNPD, DTX3L, CLGN, KDSR, DNAJC13, SCCPDH, SYNPO2, SUCLG1, CA12, RER1, SHMT2, MGST3, DHRS4, NDUFA3, ITIH4, ATP13A3, OXA1L, RPS21, UACA, CCT7, CENPV, ANKLE2, WDR1, TECR, ARMC10, GLT8D1, YWHAG, HCCS, DAZAP1, FADS2, SRRM1, MECR, PLXNA2, RTN3, DDX17, CYB5B, COX4I1, MATR3, HEXA, MPDU1, PLIN1, RPL35, CYP2U1, HDHD5, CCDC51, C1GALT1, GPR162, DSCAML1, SRSF3, NUCLEOLIN, LEPR, MRPL15, UQCR10, MGAT2, NDUFA10, TOR1B, VDAC3, NOMO2, TMX2, CPD, PSMA6, MAN1B1, BCLAF1, DNAJA1, DBT, HM13, UFSP2, RPL27, ITGA3, NOLC1, TOR1AIP1, EIF3CL, ATP1B3, ARPC2, NT5DC2, CNN2, CYP1B1, AUP1, CCAR1, GNAS, ESYT2, FAHD1, FNDC3B, SPPL2A, PIGS, ATP5PF, BCAT2, RAB2A, RPS16, H2BC15, NUP188, PYCR1, CUL4A, SNRPA1, MYO1C, GPD2, PLD3, SLC7A5, TBL1XR1, CRAT, FUBP3, CHLSN, PSME1, AP1G1, H1-5, CELF1, MIMS2, YES1, MRPL16, RPSA, SFXN1, MPO, SF3B6, ATXN2, PDHB, RRAS2, KHDRBS1, TRIOBP, AKAP12, SLC25A11, CHCHD2, TMEM263, YIPF5, S100A9, TRIM28, MRPL23, HNRNPAB, DPM1, ATP2A2, SUMF2, DDX39A, EEF1B2, GATD3, EIF2S3, COX7A2, KIAA2013, NDUFA9, ATP6V1G1, ALDH9A1, ILK, LIMA1, P4HA2, SLC35B1, RAD23B, HNRNPUL1, SNRPA, CTTN, NDUFV1, SNRPN, POR, ACOT8, AGK, RPL15, SIDT2, ACAT1, EIF4A3, SLC12A4, ESYT1, FHL1, MAPRE1, TMBIM6, MRPS12, HIBADH, GXYLT1, MRPL18, RAB14, H1-2, OXCT1, ACOT9, IFITM3, DAB2, MT-ND1, CYBC1, LEP, LAMP1, RPL10, MRPL41, SRSF5, STX8, ENG, GLS, RALY, SMPD1, FDXR, TPP1, AIMP1, MT2A, CYBB, TF, PCK2, FAM3C, ACSL4, SLC39A14, SLC30A7, CLDN6, HDAC2, CLTC, GGH, NOC4L, SET, H2AX, SGPP1, TPM1, TNIK, SF3A1, MIER1, ZC3HAV1, EEF1D, MRPS23, FH, RMDN3, API5, TCP1, SSR1, HNRNPH3, CCDC47, SRSF8, PDLIM7, RPS10, MYADM, RETSAT, PLEC, FHL2, DPYSL2, MRPL17, TMED2, MRPL37, GLB1, PIGK, VDAC2, ITGAV, G3BP1, ITPR3, RPL14, NENF, RAB5B, TUBA1B, EZR, ATP6V0A1, EPHB4, SNTB2, MAVS, KDELR3, FN1, COL4A2, LAMP2, RBM14, COPB2, LASP1, AP2B1, CD44, SURF4, TMPO, ACADVL, UBAP2L, TNPO1, ALB, CNP, FBN1, SNX9, DPP4, ERH, SEC61G, TMEM63A, LIG3, DLST, RPL39, MDFIC, RSL1D1, PDS5B, EGFR, PSMD2, MPC2, CRYZ, APLP2, ADGRL2, NPC1, COL2A1, CLPX, LONP1, DEFA3, MRPS35, HBB, NDUFB4, SLC25A24, ABCB6, UTRN, TAGLN2, CYB5R1, RTN4, SLC2A3, ZC3H18, RBPMS, MTX1, RPS23, MRPS14, EIF5, HNRNPH2, YBX1, TMSB4X, RARS1, WDFY1, RBBP7, RFTN1, CHCHD5, KCTD12, HMGA1, DLAT, KRTCAP2, CKAP5, CD163, RPL38, NFXL1, FNDC3A, UGGT2, SLC44A2, CACNA2D1, ALG10B, SNRPD3, CSNK1A1, NAGLU, ETFB, FXR2, CRTAP, IDH3G, MRPL19, MSRB3, ACADSB, LPP, TMEM70, RBM3, HSD17B12, CPT2, PTGR3, SGPL1, PRKRA, ELOVL1, PYROXD2, MRPS18B, RPL7A, ACP2, MMUT, ACOT7, SRSF1, MRPS18A, TCOF1, RPL23A, APMAP, MRPL13, BSCL2, CEPT1, SFPQ, CALD1, TSFM, ABHD12, ADAM10, POFUT1, HK1, TRAM1, CLINT1, BCAM, MPP4, LMF2, DHX30, PRDX1, CHTOP, RAVER1, SLC4A7, TRMT10C, BSG, DNAJA2, RFC4, SC5D, HSPB6, ACOT2, GSTO1, MRPL38, LNPEP, C1QBP, NAPB
Column: 1559-0275-8-10-S3.XLS-Sheet1-Gene_Symbol
Caption: exclusively by PIEF (Additional file 2, Table S2), or exclusively by OGE (Additional file **3**)  Additional File 3Table S3. Proteins Unique to OGE  Click here for file

Genes (458): MALSU1, MT1X, AASS, PXDN, PTGES, HNRNPAB, MGST3, LAMP2, RAB9A, FIS1, NDUFC2, S100A6, MRPL51, CD44, CAPN1, LACTB, GATD3, AP2B1, GNAS, MRPS35, TUBA1A, MCCC2, KRT9, TMEM123, MRPL43, MRPL28, COPG2, FAF2, TJP1, ACTR2, HSD17B12, NUCLEOLIN, NSUN2, CRAT, MIA3, SLC39A7, SNX6, MRPL3, ESYT2, SRRM1, SLC25A24, LMF2, ATP1B3, SLC38A2, PCK2, EZR, CAPZB, DNAJC11, RPL23, LAMTOR3, COA7, CCN2, ATP5F1E, CUL4B, PSMA2, ACADVL, PALLD, ATP5PF, FN1, MRPS30, DAD1, ERLIN1, ATP6V1E1, ITGAV, LONP1, PFDN2, NSRP1, GPI, PSMD3, RBM14, APOL2, SSR1, PRCP, FKBP14, HNRNPR, MYADM, PSMD13, MRPL37, PSMA5, SUCLG1, PYCR2, SCFD1, RPL7A, DDRGK1, EWSR1, PSMC1, SRSF1, SLC44A1, MYO1B, RPL7, CLIC1, TSPO, TMED5, CLPP, GLS, SNRPB, PPOX, SUCLG2, ODR4, TXNRD1, NFIC, POGLUT1, BPNT2, DNAJC3, TOMM22, C1QBP, IPO7, U2AF1, RTRAF, TNPO2, NDUFA9, CYFIP1, BST2, MINPP1, VASP, ATP11C, CYBA, CRYZ, SRP19, PDIA5, BCL2L13, CUX1, RBM12, PLPP3, EIF3I, NT5DC2, CYBRD1, ANXA1, HMOX1, ERLEC1, RAB14, CNTRL, ATXN2L, TPM1, LNPK, TMX2, TES, ADPGK, TAP1, RPS15, ABCB10, RALA, SURF4, HMOX2, MIPEP, DDX46, NCBP1, TMSB4X, CPOX, HMGA1, BSG, RTN3, STX4, VPS29, VAMP3, RAP2B, EIF1AY, SMARCC1, TMEM14C, KARS1, HM13, ATP5MC1, DLAT, PYCR1, SLC20A2, TMEM205, KHDRBS1, RPL9, GOLPH3, MYO1D, PLGRKT, PNPT1, TST, DPM1, GLT8D1, NASP, HMGB2, AP2A2, MCM6, MPV17, PSMC4, HNRNPH3, BAG2, FRG1, ALDH2, CTHRC1, LETM1, SFPQ, DLST, OS9, ATG9A, SUCLA2, AKAP12, LAMP1, YBX3, FNDC3B, SET, MT-ND4, RPL14, NDUFA10, TPM3, QKI, WBP11, TUBA1B, SRSF2, RPS11, UQCRH, MGRN1, FADS2, DCAKD, TCP1, CDS2, MAN1A1, PSMD8, MED12, ALG2, PTPN9, ACOX3, STX18, SLMAP, SLC75A1, BRD3, NDUFA13, RBBP7, PSMD11, VCL, GAA, RAB2A, PMPCB, CRTAP, POR, TP53I11, ELOA, GNG5, SLC25A11, RETREG3, CAPNS1, TMED3, MYO1C, ABCD3, PVR, TPP1, EMC7, PSMB6, AHSG, METTL9, NDUFA6, ACADS, FKBP9, SRP72, KGD4, SNRPG, SIL1, TTC1, SNAP23, PSMD12, RAB5C, LUC7L2, ABCF2, SNRPB2, MRPL57, TRIM28, ADAM9, C19orf25, RAB35, DDX6, SRP14, USP7, MRPL39, ETFB, MCM7, SLC30A1, SF3B2, COL5A2, SDC2, TMEM35A, VDAC3, RETSAT, H1-4, COX20, RPLP1, CCT6A, ACAA1, FH, WDR1, LPCAT1, DHRSX, TPM4, DDX17, M6PR, FKBP5, CALD1, MTHFD1L, RPS10, CBX1, RCN2, SCD, CRELD1, MPDU1, ESYT1, DEK, TPM2, TCOF1, SDF4, TECR, SIGMAR1, ITGA3, G6PC3, RPL35A, IGFBP2, COX7A2, TOMM20, MDH1, MRPS5, SPART, SNRPA1, EIF5B, LEPR, GOLM1, PLEC, DSTN, TMED2, CCT7, MCU, SART1, CAP1, PDHB, MRPS25, SF3B3, GORASP2, NIPBL, LPAR1, TMSB10, SNTB2, PPP2R1A, TOMM7, CBX5, MSMO1, IFITM1, KDELR2, NLRX1, TARDBP, AP3D1, SNRPD1, PDLIM7, ANO10, RPSA, MRPL48, GOLGA2, PRMT1, CAPZA2, PSMD2, SHMT2, TCERG1, SLC6A6, KDSR, TMEM119, POSTN, PRRC2C, ATP6V0D1, SH3GLB2, MARCKSL1, SLC4A7, HTATIP2, PSME2, CLTA, CLTC, NDUFS4, PRKDC, TMEM161A, GFPT1, ACAT1, MAN2B1, PSIP1, MCUB, LTBP3, STOML2, COX4I1, SORT1, DHTKD1, ARMCX2, NAP1L1, MAGOHB, ETFDH, PON2, ALB, ATP2A2, DYNC1H1, FUCA1, ALDH9A1, EFR3A, TMPO, APMAP, DNAJC10, YBX1, SRSF11, SNRPD3, SLC44A2, RAB31, NAPA, FGF4, CDK5RAP3, MPP4, CLPB, SOAT1, OPA1, LAMA4, GALNT7, GPD2, MRPS9, VARS2, G6PD, TEX261, ABHD10, CHID1, HK1, ENG, MFGE8, SLC1A4, LMO7, HNRNPD, APOB, CYB5B, SF3B1, FLOT1, MRPL30, USO1, CTNNAL1, ATP2B1, ALG5, IDH3A, SNX14, AIFM1, PIGS, PUF60, OSTC, FADS3, MPZL1, RPL34, MMP14, PABPN1, ENAH, SLC38A10, P4HA2, SRRM2, GSR, LASP1, RPL23A, CETN2, SLC7A5, SYNJ2BP, TTC19, GRAMD1A, RPL38, HSPH1, MRPL44, ACOT9, SSR3
Column: 1559-0275-8-10-S2.XLS-Sheet1-Gene_Symbol
Caption: identified by both methods (Additional file 1, Table S1), exclusively by PIEF (Additional file **2**)  Additional File 2Table S2. Proteins Unique to PIEF  Click here for file

Paper: PMC3170271
